Paper: PMC12229920
Source: Rummagene, which extracts columns of genes from supplementary tables. Genes are given as human symbols even where the study used another organism, and not in the table's order.

Column: ab-24-0890.nxml-Table_7-Item
Genes (9): SLC3A1 SLC5A10 OCLN CLDN1 TJP1 SLC5A1 FABP1 SLC1A1 SLC15A1
